Paper: PMC8343164 (part 1 of 6)
Gene lists read by software from the paper's tables and supplementary files (Rummagene). Names were converted to human gene symbols, whatever the organism studied; row order is not kept.

Column: mmc12.xlsx-cluster_12-Upstream_Regulator
Caption: Multimedia component 12
Genes (1676): A2M AATF ABCA1 ABCB7 ABL1 ACER3 ACOX1 ACP1 ACSL4 ACTL6A ACTN4 ACVR1 ACVR1B ACVR1C ACVR2B ACVRL1 ADA ADAM12 ADAM17 ADCYAP1 ADIPOQ ADIPOR2 ADM ADORA2A ADORA2B ADORA3 ADRA1A ADRA1B ADRA1D ADRB1 ADRB3 ADRM1 ADTRP AFP AGER AGR2 AGT AGTR1 AHR AIMP1 AKIRIN2 AKT1 AKT2 AKT3 ALB ALDH1A2 ALKBH1 ALOX12 ALOX15 ALOX5 ALX1 AMBP AMD1 AMH ANGPT2 ANKS1A ANLN ANTXR1 ANXA1 ANXA2 AP1M1 APAF1 APBB1 APC APEX1 APLN APLNR APOA1 APOE APP AR AREG ARG1 ARHGAP21 ARHGAP31 ARHGAP35 ARHGDIA ARHGDIB ARHGDIG ARHGEF17 ARHGEF25 ARHGEF28 ARID1A ARK2C ARMC10 ARNT ARNT2 ARRB1 ARRB2 ASXL1 ASXL2 ATF1 ATF2 ATF3 ATF4 ATF5 ATF6 ATF7 ATG16L1 ATG7 ATM ATN1 ATP1A1 ATP7A AURKA AURKB AVP AXL AZGP1 B4GALT6 BACH2 BAG1 BAG3 BAP1 BATF2 BCAP31 BCAR1 BCAS3 BCL2 BCL2L11 BCL3 BCL6 BCL6B BDNF BGN BIRC5 BLNK BMI1 BMP10 BMP15 BMP2 BMP4 BMP6 BMP7 BMPR1B BMX BNIP3L BORCS8-MEF2B BPIFA1 BRAF BRCA1 BRD2 BRD4 BRD7 BTK BTRC C1QBP C1QL1 C3 C5 C5AR2 C6 C7 C9 CAB39L CABLES1 CALCA CALCR CALR CAMK4 CAMP CAPN3 CARM1 CARTPT CASK CASP1 CASR CAT CAV1 CAVIN1 CBL CBLB CBLC CBR1 CBX5 CCDC88C CCHCR1 CCL11 CCL18 CCL2 CCL22 CCL5 CCN1 CCN2 CCN5 CCND1 CCNI CCNT1 CCNT2 CCR2 CCR4 CCT5 CD14 CD160 CD24 CD244 CD247 CD28 CD3E CD4 CD40 CD40LG CD44 CD47 CD99 CDC14A CDC42 CDC45 CDC73 CDH1 CDK19 CDK2 CDK5 CDK9 CDKN1A CDKN1B CDKN2A CDT1 CDX1 CDX2 CEBPA CEBPB CEBPD CELA1 CELF1 CENPX CERS2 CFB CFL1 CFTR CGA CGGBP1 CHADL CHD1 CHD4 CHEK1 CHI3L1 CHRM1 CHRM2 CHRM3 CHRNA7 CHUK CIC CIP2A CIRBP CISH CLCA2 CLDN7 CLEC11A CLEC4E CLEC7A CLOCK CLTA CLTB CLTC CLU CNBP CNOT6L CNOT9 CNR2 CNTF COL18A1 COL1A1 COL7A1 COP1 COPS6 COX10 CPE CPEB1 CPEB2 CPT1C CR1L CRADD CRBN CREB1 CREB3L4 CREBBP CREBZF CREM CRH CRTAP CRTC1 CRY1 CRY2 CSDE1 CSF1 CSF1R CSF2 CSF2RA CSF2RB CSF3 CSNK2A1 CSNK2B CST3 CST5 CST7 CTBP1 CTCF CTDSP1 CTF1 CTH CTNNB1 CTNND1 CTSB CTSG CUL3 CUL4B CUL9 CUX1 CXCL12 CXCL2 CXCL3 CXCL8 CXCR2 CXCR4 CXXC1 CXXC5 CYB5R4 CYBB CYP1A1 DAB2IP DACH1 DAP3 DCAF1 DCLK1 DCN DDB2 DDIT3 DDX1 DDX17 DDX21 DDX24 DDX5 DEF6 DEK DEPTOR DGCR8 DHX8 DICER1 DIO2 DIXDC1 DLL4 DMD DMPK DNAJB6 DNASE1L3 DNMT1 DNMT3B DOCK8 DOT1L DPH5 DPP4 DPY30 DPYSL3 DRAP1 DRD1 DRD2 DRP2 DSCAM DSCAML1 DSG3 DST DTX1 DUOX2 DUSP1 DUSP14 DUSP5 DVL1 DYNLL1 DYRK2 DYSF E2F1 E2F3 E2F4 E2F5 EBF4 EBI3 ECM1 ECSIT ECT2 EDN1 EDN2 EDNRA EED EEF1A1 EGF EGFR EGR1 EGR2 EGR3 EHMT1 EIF2AK2 EIF2AK3 EIF2AK4 EIF2S1 EIF3I EIF3M EIF4B EIF4E EIF4EBP1 EIF4EBP2 EIF4G2 ELAC2 ELANE ELAVL1 ELF4 ELK1 ELK3 ELK4 ELL ELOA EMD ENG ENO1 ENTPD1 EOMES EP300 EPAS1 EPCAM EPGN EPHB1 EPHB4 EPHX2 EPO EPOR EPSTI1 ERBB2 ERBB3 ERBB4 ERC1 ERF ERG ERH ERN1 ERO1A ERP29 ESR1 ESR2 ETF1 ETS1 ETS2 ETV1 ETV4 EWSR1 EXOSC10 EZH2 EZR F10 F2 F2R F2RL1 F2RL3 F3 F7 FAAH FABP4 FADD FAIM FAM168A FAM3B FANCA FANCE FANCF FANCG FANCL FANK1 FARP2 FAS FAT1 FBN1 FBXL12 FBXO25 FBXO32 FBXO8 FBXW7 FCGR2A FERD3L FGF1 FGF10 FGF14 FGF19 FGF2 FGF21 FGF3 FGF7 FGF8 FGFR1 FGFR2 FGFR3 FGFR4 FH FICD FKBP10 FKBPL FLCN FLT1 FLT3LG FMR1 FN1 FOS FOSB FOSL1 FOXA1 FOXC2 FOXD3 FOXL1 FOXL2 FOXM1 FOXO1 FOXO3 FOXO4 FRAT1 FSHB FUBP1 FXYD1 FXYD5 FYN FZD2 GAB2 GABRG2 GAD1 GADD45A GALR2 GAPDH GAS2L3 GAS6 GAST GATA1 GATA4 GATAD2B GCG GCLC GCLM GDF15 GDF2 GDF9 GET1 GFI1 GFI1B GFRA2 GH1 GHR GHRHR GJA1 GJD2 GLI1 GLI2 GLI3 GLIPR1 GLIS2 GLRX GNA12 GNA13 GNA14 GNA15 GNAQ GNB1 GNB2 GNE GNL2 GNRH1 GPC3 GPER1 GPHA2 GPHB5 GPI GPNMB GPR68 GPS2 GRB10 GRIA2 GRIP1 GRP GSK3B GTF2I GUCA2B GUSB H1-2 H2AX HAND2 HAT1 HBP1 HCRT HDAC1 HDAC10 HDAC2 HDAC3 HDAC4 HDAC5 HDAC6 HDAC8 HDAC9 HES1 HES7 HEXIM1 HGF HIC1 HIF1A HIF3A HINFP HIVEP2 HLX HMGA1 HMGA2 HMGB1 HMGB2 HMGCR HMGN1 HMOX1 HNF1B HNF4A HNRNPA2B1 HNRNPAB HNRNPD HNRNPK HNRNPM HOMER3 HOXA4 HOXA5 HOXA7 HOXA9 HOXB13 HOXB4 HOXC9 HOXD3 HPGD HPSE HRAS HSD11B1 HSF1 HSF2 HSP90AA1 HSP90B1 HSPA9 HSPB1 HSPD1 HSPG2 HTATIP2 HTR7 HTT HUWE1 IBSP IBTK ICAM1 ICMT ID1 ID2 ID3 ID4 IDH1 IDH2 IFI16 IFIH1 IFNA2 IFNAR1 IFNB1 IFNE IFNG IFNGR1 IFNL1 IFNLR1 IFRD1 IFT57 IGF1 IGF1R IGF2 IGF2BP1 IGFBP2 IGFBP7 IGK IKBKB IKBKE IKBKG IKZF1 IKZF2 IL10 IL10RB IL11 IL11RA IL13 IL15 IL17A IL17F IL17RA IL17RC IL18 IL18R1 IL18RAP IL1A IL1B IL1R1 IL1R2 IL1RN IL2 IL22 IL24 IL25 IL27 IL2RA IL2RB IL2RG IL3 IL31 IL31RA IL32 IL33 IL36A IL4 IL5 IL6 IL6R IL6ST IL7 IL9 IL9R IMPACT ING1 ING3 ING4 ING5 INHA INHBA INHBE INS INSC INSR INTS11 IPMK IQGAP2 IRAK3 IRAK4 IRF1 IRF2 IRF3 IRF4 IRF5 IRF6 IRF8 IRF9 IRS1 ISX ITCH ITGA5 ITGA9 ITGAV ITGB1 ITGB2 JADE1 JAG1 JAG2 JAK1 JAK2 JMJD1C JUN JUNB JUND JUP KAT2B KCNE3 KCNJ11 KCTD10 KDM1A KDM2B KDM3A KDM5B KDM6B KDR KHDRBS2 KHSRP KIDINS220 KIFAP3 KIFC1 KISS1 KIT KITLG KLB KLF11 KLF17 KLF2 KLF4 KLF5 KLF6 KLHL21 KMT2A KMT5B KNG1 KRAS KRIT1 LAMC1 LARP1 LASP1 LAYN LCAT LCK LCN2 LCOR LDB1 LDLR LEF1 LEP LEPR LETM1 LGALS3 LGALS8 LGR4 LIF LIMA1 LIPE LLGL1 LLGL2 LMNA LMNB1 LMO2 LONP1 LOX LOXL2 LPAR5 LPCAT1 LRP1 LRP6 LRPAP1 LRPPRC LTB4R LTBP4 LTBR LUC7L3 LUM LY96 LYL1 LYN MACROD1 MACROH2A1 MAD2L2 MAFB MAGEA4 MAGED1 MALSU1 MAML1 MAML2 MAML3 MAN2C1 MAP2K1 MAP2K2 MAP2K3 MAP2K4 MAP2K5 MAP2K6 MAP2K7 MAP3K1 MAP3K21 MAP3K3 MAP3K7 MAP3K8 MAP4K3 MAPK1 MAPK10 MAPK11 MAPK14 MAPK3 MAPK7 MAPK8 MAPK8IP2 MAPK9 MAPKAPK2 MAPT MARK1 MARK2 MARK4 MASTL MAX MBD3 MBTD1 MCAM MCL1 MDM2 MDM4 MECP2 MED1 MED4 MEF2A MEF2C MEF2D MELK MEMO1 MEN1 MEOX2 MESP1 MESP2 MET METTL3 MFN2 MGA MGAT3 MGAT5 MICU1 MIF MKNK1 MLLT3 MLXIP MLXIPL MMP1 MMP10 MMP14 MMP2 MMP3 MMP9 MNT MPL MPZ MRGPRX1 MRPL12 MRPL14 MRTFA MRTFB MS4A1 MSI1 MST1 MST1R MSTN MTA1 MTA2 MTBP MTDH MTOR MTPN MUC1 MUC4 MVP MXD4 MYB MYC MYCN MYD88 MYH9 MYO1C MYOC MYOCD MYOD1 MYOF MYZAP N4BP1 NAB2 NAE1 NAMPT NANOG NASP NBEAL2 NCAM1 NCEH1 NCK1 NCK2 NCOA1 NCOA3 NCOR1 NCOR2 NCR2 NCSTN NDN NDRG1 NEDD4 NEDD9 NEIL2 NEK2 NELFA NELFB NEU3 NEUROG1 NF1 NFAT5 NFATC2 NFATC3 NFE2L2 NFIL3 NFKB1 NFKB2 NFKBIA NFKBIB NFKBIE NFYA NGF NGFR NKX2-3 NKX3-1 NLRC4 NLRC5 NLRP12 NMB NME2 NOD2 NOG NOS1 NOS2 NOS3 NOSIP NOSTRIN NOTCH1 NOTCH3 NOX4 NPC1 NPFF NPM1 NPPA NPS NPSR1 NPVF NR1H3 NR1H4 NR1I2 NR1I3 NR3C1 NR3C2 NR4A1 NR5A2 NRAS NRG1 NRG2 NSA2 NSD2 NSF NSMCE3 NSUN3 NSUN6 NTF3 NTF4 NTRK1 NTRK2 NUCB2 NUCLEOLIN NUMBL NUP62 NUPR1 OAS1 OGA OGT OMG OMP OPRK1 OSM OSMR OSTM1 P2RY2 PACS2 PADI2 PADI4 PAF1 PAK1 PAK2 PAPOLA PARP1 PARP14 PAX3 PAX4 PAX5 PAX7 PBRM1 PBX2 PCBP2 PCBP4 PCDH11Y PCGF2 PCLAF PCSK9 PCYT1A PDCD10 PDCD4 PDCL3 PDE3A PDGFB PDGFC PDGFRA PDLIM1 PDPK1 PDX1 PELP1 PEX14 PEX2 PF4 PFDN1 PFDN4 PGAM1 PGF PGR PHB2 PHF2 PHLPP1 PI3 PIAS1 PIAS2 PIAS4 PIK3CA PIK3R1 PIM1 PIM2 PIN1 PITX2 PKD1 PKM PKNOX1 PKNOX2 PLA2G2F PLA2G4A PLA2G5 PLAA PLAT PLAU PLAUR PLCD1 PLCE1 PLCG1 PLD1 PLEKHM1 PLK1 PLK2 PLK4 PLN PLP1 PLP2 PLSCR1 PMAIP1 PML PNKP PNN POLDIP3 POLG POLR2A POLR3G POMC PON2 POU2F1 POU4F1 POU4F3 POU5F1 PPARA PPARD PPARG PPARGC1A PPARGC1B PPBP PPID PPIF PPM1B PPP1R13L PPP1R15A PPP1R15B PPP1R1B PPP1R3A PPP2CA PPP2R2A PPP2R3A PPP2R5A PPP2R5B PPP3CA PPP3CB PPP5C PPRC1 PPY PRAME PRC1 PRCP PRDM1 PRDM2 PRDM5 PRDX2 PRKAA1 PRKAA2 PRKACA PRKAG3 PRKAR2B PRKCA PRKCB PRKCD PRKCE PRKCH PRKCI PRKCZ PRKD1 PRKG1 PRKRA PRL PRMT1 PRNP PROC PROK1 PROKR1 PRR13 PRR5 PRSS1 PRTN3 PSEN1 PSEN2 PSMA1 PSMB10 PSMB11 PSMB8 PSMB9 PSMD10 PTAFR PTBP1 PTEN PTGER1 PTGES PTGES3 PTGFR PTGS2 PTH PTH1R PTK2 PTK2B PTP4A1 PTPA PTPN1 PTPN11 PTPN23 PTPN3 PTPRE PTPRJ PTPRR PTPRT PTTG1 PTX3 PURA PURB PYGO1 RAB11FIP3 RAB5B RAB7A RAC1 RAC2 RAC3 RACGAP1 RACK1 RAD21 RAF1 RALA RAMAC RAMP3 RANBP9 RAP1A RAPGEF1 RARA RARB RARG RASSF1 RASSF5 RASSF6 RB1 RB1CC1 RBL1 RBL2 RBM14 RBM15 RBM3 RBM39 RBM5 RBMS1 RBMS3 RBPJ RBX1 RC3H1 RCE1 RECK REL RELA RELB REST RET RETN RETNLB RFX1 RFX2 RFX4 RGMB RGS2 RGS3 RHO RHOA RHOB RHOBTB2 RHOC RHOJ RICTOR RIGI RING1 RLIM RNASEH1 RNASEH2A RNASEH2B RNASEL RND2 RND3 RNF126 RNF20 RNF7 ROR1 RPA2 RPL11 RPL15 RPL21 RPL22 RPN2 RPRD1B RPS15 RPS19 RPS20 RPS25 RPS4Y1 RPS6KA2 RPS6KA3 RPS6KA4 RPS6KA5 RPS6KB1 RPSA RRP1B RTKN RTN4 RUNX2 RUNX3 RXRA RXRG RYR1 RYR3 S100A4 S100A6 S100A8 S100A9 S100B S100P S1PR2 S1PR3 SAFB SAFB2 SALL2 SAMD4B SAMSN1 SASH1 SAT1 SATB1 SAV1 SBDS SCAP SCARB1 SCD SCGN SCML2 SCN7A SCUBE3 SCYL2 SDC1 SDC4 SDCBP SELENOS SELP SELPLG SEMA6A SERPINA1 SERPINA4 SERPINB5 SERPINE1 SERPINF1 SERPINH1 SETD2 SFN SFRP4 SFTPA1 SFTPD SGF29 SH2B2 SH3GLB1 SH3GLB2 SH3KBP1 SHC1 SIAH2 SIGLEC7 SIGLEC9 SIM1 SIM2 SIN3A SIN3B SIRT1 SIRT3 SIRT7 SKP2 SLC17A6 SLC1A2 SLC25A27 SLC29A1 SLC31A1 SLC39A13 SLC7A2 SLIT3 SLK SMAD1 SMAD2 SMAD3 SMAD4 SMAD7 SMARCA1 SMARCA4 SMARCB1 SMC3 SMPX SMYD1 SNAI1 SNAI2 SNCA SND1 SOAT1 SOCS1 SOCS3 SOCS6 SOD1 SOD2 SOX2 SOX4 SOX6 SP1 SP100 SP110 SP2 SP3 SPARC SPDEF SPHK1 SPI1 SPIB SPINT1 SPINT2 SPMAP1 SPP1 SPRY2 SPTLC2 SPZ1 SQSTM1 SRA1 SRC SREBF1 SRF SRSF1 SRSF10 SS18 SSPN SSRP1 SSTR2 ST6GALNAC1 STAG1 STAM STAMBP STAT1 STAT2 STAT3 STAT4 STAT5A STAT5B STAT6 STAU1 STC1 STK11 STK17A STK3 STK38 STOX1 STRAP STS STYX SUPT16H SURF1 SV2A SYK SYVN1 TAB1 TAC1 TACC3 TACR1 TAF1 TAF4 TAF4B TAF6 TAL1 TANK TAPBP TARDBP TAX1BP3 TBP TBX2 TBX5 TCF12 TCF20 TCF3 TCF4 TCF7L1 TCL1A TEAD1 TEAD2 TEAD3 TEAD4 TENM1 TERF2 TERT TET1 TET2 TFAM TFAP2A TFAP2C TFAP2D TFAP2E TFAP4 TFDP1 TFE3 TFF1 TFPI2 TFRC TG TGFA TGFB1 TGFB1I1 TGFB2 TGFB3 TGFBR1 TGFBR2 TGFBR3 TGIF1 TGM2 TH THEM4 THPO THRA THRAP3 THRB TIA1 TIAM2 TICAM1 TIFA TIMP1 TIMP2 TIMP3 TIRAP TLE1 TLE3 TLR2 TLR3 TLR4 TLR5 TLR7 TLR9 TLX1 TLX3 TMEM184A TNC TNF TNFAIP2 TNFAIP6 TNFRSF11A TNFRSF18 TNFRSF1A TNFRSF8 TNFSF10 TNFSF11 TNIP1 TNKS TOPBP1 TOR2A TOX TP53 TP63 TP73 TPPP2 TRADD TRAF2 TRAF3IP2 TRAF4 TRAF7 TRAP1 TREM1 TREM2 TRH TRIB2 TRIM17 TRIM25 TRIM29 TRIM37 TRIM71 TRPA1 TRPM3 TRPM8 TRPV1 TRPV4 TSC1 TSC2 TSC22D3 TSHZ3 TSPYL2 TUG1 TWIST1 TWIST2 TWNK TXN TXNIP TYMS UACA UBE2E1 UBE2I UBE2M UBE2V1 UBQLN1 UCHL1 UCN UCN2 UCP1 UPF2 USF1 USP18 USP28 USP36 USP37 USP42 UTS2 VANGL1 VAV1 VAV2 VCAN VCP VDR VEGFA VEGFC VEGFD VGLL3 VHL VIP VIPR1 VRK2 VTN WASHC1 WBP1 WBP2 WDR13 WNK3 WNT1 WNT3 WNT3A WNT5A WNT7A WT1 WWTR1 XBP1 XDH XPA YAP1 YBX1 YBX3 YY1 ZAP70 ZBTB14 ZBTB16 ZBTB17 ZBTB33 ZBTB49 ZBTB5 ZBTB7A ZBTB7C ZBTB8A ZC3H10 ZC3H12A ZEB2 ZFAT ZFHX3 ZFP36 ZFYVE16 ZMIZ1 ZMIZ2 ZMPSTE24 ZNF148 ZNF217 ZNF281 ZNF385B ZNF426 ZNF613

Column: mmc13.xlsx-10_PCW-Unnamed_0
Caption: Multimedia component 13
Genes (1047): AARS1 ABHD11 ABI3BP ABL2 ABLIM1 ABR ACKR3 ACOT7 ACTA2 ACTG1 ADAMTS1 ADAMTS4 ADAMTS9 ADCY4 ADIRF ADM ADNP2 AEBP1 AFF3 AFMID AGR2 AIG1 AK3 AKAP1 AKAP12 ALCAM ALDH1A3 ALDH7A1 AMD1 AMN ANK3 ANKRD11 ANKRD17 ANKRD29 ANKRD37 ANP32B ANP32E ANXA1 ANXA11 ANXA3 APEX1 APLP2 APOBEC3C APOC1 APOD APOE APOLD1 AQP3 ARHGAP20 ARHGAP21 ARHGAP33 ARHGEF3 ARID5A ARID5B ARL4A ARL4C ARL5B ARL6IP1 ASPM ASPN ATAD2 ATF3 ATF4 ATP13A3 ATP6V0A1 ATRX B2M BACE2 BAG3 BAIAP2 BAMBI BASP1 BAZ2B BBC3 BCAM BCL2L1 BCL2L11 BCL2L12 BCLAF1 BEX2 BGN BIRC3 BIRC5 BMP2 BMP2K BMP7 BRD2 BRD4 BTBD7 C11orf96 C19orf33 C1GALT1 C1QTNF2 C1R C1orf54 C21orf91 C4orf46 C5orf24 C6orf62 CA12 CACUL1 CADM1 CADM2 CALCRL CALD1 CAMLG CAMSAP2 CAP2 CAPG CAPS CASP4 CAST CAV1 CAV2 CBLB CCDC80 CCDC88A CCL14 CCL2 CCL21 CCN1 CCN2 CCNB1 CCNB2 CCND1 CD24 CD320 CD44 CD55 CD74 CD82 CD9 CDC42EP4 CDCA3 CDH11 CDH2 CDH3 CDH6 CDK1 CDKN1A CDS1 CEBPB CELF1 CENPE CENPF CENPK CENPN CENPU CENPW CERS6 CFD CFI CHD2 CHD7 CHMP4B CHSY1 CIRBP CITED2 CITED4 CKAP2 CKB CKS1B CLDN1 CLDN4 CLDND1 CLEC14A CLIC3 CLIC4 CLU CMIP CNFN CNN2 COL12A1 COL14A1 COL16A1 COL18A1 COL1A1 COL1A2 COL21A1 COL24A1 COL3A1 COL4A1 COL4A2 COL4A5 COL5A1 COL6A1 COL6A2 COL6A3 COL7A1 COL9A3 COMT COPZ2 COTL1 COX19 COX7C CP CPAMD8 CPE CRABP1 CRABP2 CRACR2B CREB5 CREM CRIP1 CRIP2 CRISPLD1 CRYAB CRYM CSNK1A1 CSNK1D CSRNP3 CSRP1 CSRP2 CTBP2 CTHRC1 CTNNAL1 CTSB CTSC CTSL CTSV CUX1 CXADR CXCL1 CXCL11 CXCL12 CXCL14 CXCL2 CXCL3 CXCL8 CYP1B1 CYP26B1 CYTH1 CYTH3 CYTL1 CYYR1 DACH1 DAPL1 DCAF12 DCN DDIT3 DDIT4 DENND4A DGAT1 DHRS3 DIP2B DIPK1B DKK2 DLK1 DMKN DNAJA4 DNTTIP2 DOK5 DPT DPYSL3 DSC2 DSC3 DSG2 DSP DTYMK DUSP1 DUSP11 DUSP5 ECHDC2 ECM1 ECRG4 ECT2 EDN1 EFEMP1 EFEMP2 EFNA1 EFNB2 EGFL6 EGFL7 EGLN1 EGR1 EIF3D EIF3E EIF3F EIF3M EIF4A1 EIF4G1 EIF5 ELF3 ELN EML3 EMP1 EMP3 EMX2 ENC1 ENG ENPP1 ENTREP1 EPB41L2 EPB41L5 EPCAM EPS8 EPS8L2 ERBB2 ERBB3 ERC2 ERRFI1 ESRP1 ESRRG ETS1 ETV3 EZR FABP5 FABP7 FAHD2A FAM107B FAM120AOS FBL FBLN1 FBLN5 FBN1 FBN2 FBXO22 FBXO32 FBXO42 FGFR2 FGFR3 FHL1 FJX1 FLNA FLRT3 FN1 FN3KRP FOS FOSB FOXC1 FOXC2 FOXO3 FOXQ1 FRMD4B FST FSTL1 FTH1 FTL FUBP1 FXYD1 FXYD3 GADD45A GADD45B GALNT3 GCHFR GFRA1 GGA1 GLIPR1 GLRX5 GMDS GMNN GNAQ GNG11 GNG12 GNG4 GOLM1 GPC3 GPM6A GPM6B GPRC5A GRP GSK3A GSN GSTM5 GSTT2B GTSE1 GUCY1A1 GUCY1B1 GYPC H1-1 H1-2 H1-3 H1-5 H2AZ1 H2AZ2 H4C3 HAPSTR1 HBA2 HBB HBEGF HEBP2 HELLS HES1 HES4 HES5 HEY1 HIF1A HIF3A HINT1 HIVEP2 HLA-B HLA-C HLA-DPA1 HLA-E HMGB1 HMGB2 HMGN2 HNRNPA1 HNRNPA1L3 HNRNPC HNRNPH3 HOOK2 HOPX HS3ST1 HS6ST1 HSD17B8 HSP90AA1 HSPA1A HSPA1B HSPB1 HSPD1 HSPH1 HUWE1 HYAL2 ICAM1 ICAM4 ID1 IDS IER2 IER3 IER5 IFI16 IFT25 IFT74 IGF1 IGF2BP2 IGFBP3 IGFBP4 IGFBP5 IGFBP6 IGFBP7 IKZF2 IL11RA IL1R1 IMPDH2 INTS6 IPO11 IPO7 IQGAP1 IRF1 IRF2BP2 IRF7 ISG15 ITGA1 ITGA11 ITGA3 ITGBL1 ITIH5 ITM2A ITPKC ITPR2 ITPRID2 ITPRIP ITPRIPL2 JAG1 JCAD JMJD1C JPT1 JUN JUNB JUP KANK1 KANK2 KAZN KCTD1 KDM5A KDR KERA KHDC4 KIAA1217 KIF1B KIF20B KIF23 KITLG KLC3 KLF10 KLF5 KLF6 KNL1 KPNB1 KRT13 KRT17 KRT18 KRT19 KRT4 KRT5 KRT8 KRT81 LAMA5 LAMB1 LAYN LDLR LGALS1 LGALS3 LGALS3BP LGALS7B LGALSL LGMN LGR4 LIFR LITAF LMNB1 LMNB2 LMO2 LMO4 LMO7 LMTK3 LOX LRATD2 LRP1 LRR1 LRRC17 LRRFIP1 LRRFIP2 LSR LTBP1 LUM LY6E LYPD3 LYST MACC1 MACROH2A2 MAD2L1 MAF MAF1 MAFB MAFK MAGI3 MAL MAL2 MAML2 MAP1B MAP3K8 MAPRE2 MARCKSL1 MARVELD3 MAT2A MCL1 MCM5 MCM7 MED13 MED24 MEF2C MEIS2 MEST MEX3A MFAP4 MGARP MGLL MGP MGST1 MKI67 MKNK2 MMP2 MMP23B MPZL2 MRC2 MRPS6 MSI2 MSLN MSN MSX1 MT-ND6 MT1X MT2A MTRF1L MTUS1 MUC1 MUC15 MUC16 MUC20 MX1 MXD3 MXRA5 MYBL2 MYC MYCL MYH10 MYH14 MYH9 MYL6 MYLIP MYO5B MYO6 MYOF NABP1 NCKAP5L NCOA7 NDC80 NDRG2 NDUFV1 NECTIN3 NEFL NELL2 NET1 NF1 NFAT5 NFIA NFKBIA NFKBIZ NHERF2 NIBAN2 NID1 NIPBL NKAIN4 NNAT NOLC1 NONO NOP53 NOP58 NOPCHAP1 NOTCH2 NOTCH4 NPC2 NPM1 NPPC NQO1 NR2F1 NR2F2 NR4A2 NRARP NRCAM NREP NRIP1 NRN1 NRP1 NRP2 NRXN1 NSG1 NSMCE4A NT5E NTF3 NTM NUCB2 NUF2 NUFIP2 NUSAP1 ODC1 OGA OGN OLFM1 OLFML2B OLR1 ORC5 OSBPL8 OSR2 OTUD1 PABPN1 PAFAH1B3 PALM PALMD PARD6B PATJ PAWR PBX1 PCBP2 PCDH17 PCDH18 PCF11 PCLAF PCOLCE PCOLCE2 PCP4 PCSK1N PDGFA PDGFD PDGFRA PDGFRB PDGFRL PDLIM1 PDS5B PEG10 PENK PERP PGF PGM5 PHACTR2 PHLDA1 PHLDA2 PI4KB PIEZO2 PIK3R1 PIK3R3 PIM1 PIM3 PITX1 PITX2 PLAAT4 PLAC9 PLAT PLAUR PLCB4 PLCG2 PLEKHB2 PLEKHF1 PLEKHH2 PLEKHO2 PLIN2 PLK2 PLLP PLP1 PLPP1 PLPP2 PLXDC2 PLXNB2 PMAIP1 PMEL PMEPA1 PMP22 PNISR PNN PNRC2 POLD2 POLE3 POLR1D POLR2J3 POSTN PPIC PPP1R12A PPP1R15A PPP1R15B PRC1 PRDX4 PREX2 PRKAR1A PROX1 PRPF40A PRRC2C PRRX1 PRSS23 PRXL2A PSAT1 PTBP1 PTMS PTN PTP4A1 PTPRD PTPRM PTPRZ1 PTTG1 PUM2 PYGL RAB11FIP1 RAB25 RACK1 RAD21 RAD51AP1 RALGAPA1 RALGDS RAMP2 RARB RARRES1 RARRES2 RASEF RASGEF1B RASSF7 RASSF9 RB1 RB1CC1 RBM22 RBM26 RBMS1 RBMX RBP1 RCAN1 RCAN3 REL RELCH RETREG1 REV3L RFC3 RFX3 RGCC RGS3 RGS5 RHAG RHOB RHOV RIPK2 RNASE1 RNF168 RNF181 RNPEPL1 RORB RPL10A RPL13A RPL23 RPL27A RPL3 RPL31 RPL38 RPL4 RPL41 RPL9 RPS19 RPS2 RPS21 RPS23 RPS3 RPS5 RPS6 RPS9 RPSA RRAD RRM1 RRM2 RSRP1 S100A11 S100A14 S100A16 S100A4 S100A6 S100B S100P SAP30 SAT1 SCARA5 SCCPDH SCRG1 SDC1 SDC2 SELENOP SEMA3B SEMA3C SEMA3D SEMA3E SERPINB1 SERPINF1 SERTAD2 SESN3 SFN SFRP1 SFRP2 SGK1 SGMS2 SGO2 SH2D3C SH3YL1 SHC1 SHOX SINHCAF SKA2 SKIL SKP2 SLC16A1 SLC16A3 SLC19A2 SLC20A1 SLC25A25 SLC26A2 SLC2A1 SLC2A11 SLC2A3 SLC35C1 SLC3A2 SLC7A8 SLCO3A1 SLMAP SLPI SMAD3 SMAGP SMC2 SMC4 SMG1 SMIM5 SMURF2 SNCA SNCG SNRPB SNRPE SOCS2 SOD3 SOSTDC1 SOX11 SOX13 SOX15 SOX4 SOX9 SP100 SPARC SPARCL1 SPECC1 SPINT1 SPINT2 SPOCK1 SPON1 SPP1 SRPX SRSF2 SRSF5 SRSF7 SSH1 SSTR2 ST14 STAP2 STARD13 STAT3 STC1 STING1 STMN1 STN1 STXBP6 SULF1 SULT1C4 SULT1E1 SVBP SYNE2 SYNGR2 SYNJ2 SYNPO2 SYT1 SYTL4 TACC1 TACSTD2 TAGLN TAP1 TAX1BP1 TBX2 TBX3 TCF4 TCF7L2 TDRP TENM3 TES TFAP2A TGFB2 TGFBI TGM2 THBS1 THBS4 TIMP1 TJP1 TKT TLE1 TM4SF1 TM7SF2 TMEM100 TMEM123 TMEM14A TMEM154 TMEM191B TMEM204 TMEM238 TMEM54 TMEM88 TMOD2 TMPO TMSB10 TMSB15A TMSB4X TNFAIP2 TNFAIP8 TNFRSF12A TNNT1 TNNT3 TNRC6C TNS2 TOP2A TPD52L1 TPM1 TPM2 TPM4 TPST1 TRIB1 TRIM2 TRIM21 TRIM36 TSC22D2 TSC22D3 TSC22D4 TSPAN12 TSTD1 TTC28 TTYH1 TUBA1A TUBA1B TUBA1C TUBB TUBB2B TUBB4B TUBB6 TUFT1 TUSC3 TWIST1 TXNIP TXNRD1 TYMS UACA UBA1 UBC UBE2C UBE2D1 UBE2K UBE2S UBE2T UBE2V1 UBR5 UBXN1 UBXN11 UCHL3 UCP2 UGDH UPP1 USP11 USP3 USP8 USP9X UTRN VAMP5 VAMP8 VASN VAV3 VCAN VCL VEGFA VEZT VIM VSIR VSNL1 VWA1 WAC WBP11 WDR26 WEE1 WFDC2 WHAMM WNT4 WWC1 WWTR1 YBX3 YDJC YME1L1 YOD1 YWHAG YWHAH ZBTB20 ZDHHC12 ZFHX4 ZFP36 ZFP36L2 ZKSCAN1 ZMAT3 ZNF385D ZNF503 ZNF711 ZSWIM6 ZWINT

Column: mmc13.xlsx-10_PCW-gene
Caption: Multimedia component 13
Genes (1022): AARS1 ABHD11 ABI3BP ABL2 ABLIM1 ABR ACKR3 ACOT7 ACTA2 ACTG1 ADAMTS1 ADAMTS4 ADAMTS9 ADCY4 ADIRF ADM ADNP2 AEBP1 AFF3 AFMID AGR2 AIG1 AK3 AKAP12 ALCAM ALDH1A3 ALDH7A1 AMD1 AMN ANK3 ANKRD11 ANKRD17 ANKRD29 ANKRD37 ANP32B ANP32E ANXA1 ANXA3 APEX1 APLP2 APOBEC3C APOC1 APOD APOE APOLD1 AQP3 ARHGAP20 ARHGAP21 ARHGAP33 ARHGEF3 ARID5A ARID5B ARL4A ARL4C ARL5B ARL6IP1 ASPM ASPN ATAD2 ATF3 ATF4 ATP13A3 ATP6V0A1 ATRX B2M BACE2 BAG3 BAIAP2 BAMBI BASP1 BAZ2B BBC3 BCAM BCL2L1 BCL2L11 BCLAF1 BEX2 BGN BIRC3 BIRC5 BMP2 BMP2K BMP7 BRD2 BRD4 BTBD7 C11orf96 C19orf33 C1GALT1 C1QTNF2 C1R C1orf54 C21orf91 C4orf46 C5orf24 C6orf62 CA12 CACUL1 CADM1 CADM2 CALCRL CALD1 CAMLG CAMSAP2 CAP2 CAPG CAPS CASP4 CAST CAV1 CAV2 CBLB CCDC80 CCDC88A CCL2 CCN1 CCN2 CCNB1 CCNB2 CCND1 CD24 CD320 CD44 CD55 CD74 CD82 CD9 CDC42EP4 CDCA3 CDH11 CDH2 CDH3 CDH6 CDK1 CDKN1A CDS1 CEBPB CELF1 CENPE CENPF CENPK CENPN CENPU CENPW CERS6 CFD CFI CHD2 CHD7 CHMP4B CHSY1 CIRBP CITED2 CITED4 CKAP2 CKB CKS1B CLDN1 CLDN4 CLDND1 CLEC14A CLIC3 CLIC4 CLU CMIP CNFN CNN2 COL12A1 COL14A1 COL16A1 COL18A1 COL1A1 COL1A2 COL21A1 COL24A1 COL3A1 COL4A1 COL4A2 COL4A5 COL5A1 COL6A1 COL6A2 COL6A3 COL7A1 COL9A3 COMT COPZ2 COTL1 COX19 COX7C CP CPAMD8 CPE CRABP1 CRABP2 CRACR2B CREB5 CREM CRIP1 CRIP2 CRISPLD1 CRYAB CRYM CSNK1A1 CSNK1D CSRNP3 CSRP1 CSRP2 CTBP2 CTHRC1 CTNNAL1 CTSB CTSC CTSL CTSV CUX1 CXADR CXCL1 CXCL12 CXCL14 CXCL2 CXCL3 CXCL8 CYP1B1 CYP26B1 CYTH1 CYTL1 CYYR1 DACH1 DAPL1 DCAF12 DCN DDIT3 DDIT4 DENND4A DGAT1 DHRS3 DIP2B DIPK1B DKK2 DLK1 DMKN DNAJA4 DNTTIP2 DOK5 DPT DPYSL3 DSC2 DSC3 DSG2 DSP DTYMK DUSP1 DUSP5 ECHDC2 ECM1 ECRG4 ECT2 EDN1 EFEMP1 EFEMP2 EFNA1 EFNB2 EGFL6 EGFL7 EGLN1 EGR1 EIF3D EIF3E EIF3F EIF3M EIF4A1 EIF4G1 EIF5 ELF3 ELN EML3 EMP1 EMP3 EMX2 ENC1 ENG ENPP1 ENTREP1 EPB41L2 EPB41L5 EPCAM EPS8 EPS8L2 ERBB2 ERBB3 ERRFI1 ESRP1 ESRRG ETS1 ETV3 EZR FABP5 FABP7 FAHD2A FAM107B FAM120AOS FBL FBLN1 FBLN5 FBN1 FBN2 FBXO22 FBXO32 FBXO42 FGFR2 FGFR3 FHL1 FJX1 FLNA FLRT3 FN1 FN3KRP FOS FOSB FOXC1 FOXC2 FOXO3 FOXQ1 FRMD4B FST FSTL1 FTH1 FTL FUBP1 FXYD1 FXYD3 GADD45A GADD45B GALNT3 GCHFR GFRA1 GGA1 GLIPR1 GLRX5 GMDS GMNN GNAQ GNG11 GNG12 GNG4 GOLM1 GPC3 GPM6A GPM6B GPRC5A GRP GSK3A GSN GSTM5 GSTT2B GTSE1 GUCY1A1 GUCY1B1 GYPC H1-1 H1-2 H1-3 H1-5 H2AZ1 H2AZ2 H4C3 HAPSTR1 HBA2 HBB HBEGF HEBP2 HELLS HES1 HES4 HES5 HEY1 HIF1A HIF3A HINT1 HIVEP2 HLA-B HLA-C HLA-DPA1 HLA-E HMGB1 HMGB2 HMGN2 HNRNPA1 HNRNPA1L3 HNRNPC HNRNPH3 HOOK2 HOPX HS3ST1 HS6ST1 HSD17B8 HSP90AA1 HSPA1A HSPA1B HSPB1 HSPD1 HSPH1 HUWE1 HYAL2 ICAM1 ID1 IDS IER2 IER3 IER5 IFI16 IFT74 IGF1 IGF2BP2 IGFBP3 IGFBP4 IGFBP5 IGFBP6 IGFBP7 IKZF2 IL11RA IL1R1 IMPDH2 INTS6 IPO11 IPO7 IQGAP1 IRF1 IRF2BP2 IRF7 ISG15 ITGA1 ITGA3 ITGBL1 ITIH5 ITM2A ITPKC ITPR2 ITPRID2 ITPRIP ITPRIPL2 JAG1 JCAD JMJD1C JPT1 JUN JUNB JUP KANK1 KANK2 KAZN KCTD1 KDM5A KDR KERA KHDC4 KIAA1217 KIF1B KIF20B KIF23 KITLG KLC3 KLF10 KLF5 KLF6 KNL1 KPNB1 KRT13 KRT17 KRT18 KRT19 KRT4 KRT5 KRT8 LAMA5 LAMB1 LAYN LDLR LGALS1 LGALS3 LGALS3BP LGALS7B LGALSL LGMN LGR4 LIFR LITAF LMNB1 LMNB2 LMO2 LMO4 LMO7 LMTK3 LOX LRATD2 LRR1 LRRC17 LRRFIP1 LRRFIP2 LSR LTBP1 LUM LY6E LYPD3 LYST MACC1 MACROH2A2 MAD2L1 MAF MAFB MAFK MAGI3 MAL MAL2 MAML2 MAP1B MAP3K8 MAPRE2 MARCKSL1 MARVELD3 MAT2A MCL1 MCM5 MCM7 MED13 MED24 MEF2C MEIS2 MEST MEX3A MFAP4 MGARP MGLL MGP MGST1 MKI67 MKNK2 MMP2 MMP23B MPZL2 MRC2 MRPS6 MSI2 MSLN MSN MSX1 MT-ND6 MT1X MT2A MTRF1L MTUS1 MUC1 MUC15 MUC16 MUC20 MX1 MXD3 MXRA5 MYBL2 MYC MYCL MYH10 MYH14 MYH9 MYL6 MYLIP MYO5B MYO6 MYOF NABP1 NCKAP5L NCOA7 NDC80 NDRG2 NDUFV1 NECTIN3 NEFL NELL2 NET1 NF1 NFAT5 NFIA NFKBIA NFKBIZ NHERF2 NIBAN2 NID1 NIPBL NKAIN4 NNAT NOLC1 NONO NOP53 NOP58 NOPCHAP1 NOTCH2 NOTCH4 NPC2 NPM1 NPPC NQO1 NR2F1 NR2F2 NR4A2 NRARP NRCAM NREP NRIP1 NRN1 NRP1 NRP2 NRXN1 NSG1 NSMCE4A NT5E NTF3 NTM NUCB2 NUF2 NUFIP2 NUSAP1 ODC1 OGA OGN OLFM1 OLFML2B ORC5 OSBPL8 OSR2 OTUD1 PABPN1 PAFAH1B3 PALM PALMD PARD6B PATJ PAWR PBX1 PCBP2 PCDH17 PCDH18 PCF11 PCLAF PCOLCE PCOLCE2 PCP4 PCSK1N PDGFA PDGFD PDGFRA PDGFRB PDGFRL PDLIM1 PDS5B PEG10 PENK PERP PGF PGM5 PHACTR2 PHLDA1 PHLDA2 PI4KB PIEZO2 PIK3R1 PIK3R3 PIM1 PIM3 PITX1 PITX2 PLAAT4 PLAC9 PLAT PLAUR PLCB4 PLCG2 PLEKHB2 PLEKHF1 PLEKHH2 PLEKHO2 PLIN2 PLK2 PLP1 PLPP1 PLPP2 PLXDC2 PLXNB2 PMAIP1 PMEL PMEPA1 PMP22 PNISR PNN PNRC2 POLD2 POLE3 POLR1D POLR2J3 POSTN PPIC PPP1R12A PPP1R15A PPP1R15B PRC1 PRDX4 PREX2 PRKAR1A PROX1 PRPF40A PRRC2C PRRX1 PRSS23 PRXL2A PSAT1 PTBP1 PTMS PTN PTP4A1 PTPRD PTPRM PTPRZ1 PTTG1 PUM2 PYGL RAB11FIP1 RAB25 RACK1 RAD21 RAD51AP1 RALGAPA1 RALGDS RAMP2 RARB RARRES1 RARRES2 RASEF RASGEF1B RASSF7 RASSF9 RB1 RB1CC1 RBM22 RBM26 RBMS1 RBMX RBP1 RCAN1 RCAN3 REL RELCH RETREG1 REV3L RFC3 RFX3 RGCC RGS3 RGS5 RHOB RHOV RIPK2 RNASE1 RNF168 RNF181 RNPEPL1 RORB RPL10A RPL13A RPL23 RPL27A RPL3 RPL38 RPL4 RPL9 RPS19 RPS2 RPS23 RPS3 RPS5 RPS6 RPS9 RPSA RRAD RRM1 RRM2 RSRP1 S100A11 S100A14 S100A16 S100A4 S100A6 S100B S100P SAP30 SAT1 SCARA5 SCCPDH SCRG1 SDC1 SDC2 SELENOP SEMA3B SEMA3C SEMA3D SEMA3E SERPINB1 SERPINF1 SERTAD2 SESN3 SFN SFRP1 SFRP2 SGK1 SGMS2 SGO2 SH2D3C SH3YL1 SHC1 SHOX SINHCAF SKA2 SKIL SLC16A1 SLC16A3 SLC19A2 SLC20A1 SLC25A25 SLC26A2 SLC2A1 SLC2A11 SLC2A3 SLC35C1 SLC3A2 SLC7A8 SLCO3A1 SLMAP SLPI SMAD3 SMAGP SMC2 SMC4 SMG1 SMIM5 SMURF2 SNCA SNCG SNRPB SNRPE SOCS2 SOD3 SOSTDC1 SOX11 SOX13 SOX15 SOX4 SOX9 SP100 SPARC SPARCL1 SPECC1 SPINT1 SPINT2 SPOCK1 SPON1 SPP1 SRPX SRSF2 SRSF5 SRSF7 SSH1 SSTR2 ST14 STAP2 STARD13 STAT3 STC1 STING1 STMN1 STN1 STXBP6 SULF1 SULT1C4 SULT1E1 SVBP SYNE2 SYNGR2 SYNJ2 SYNPO2 SYT1 SYTL4 TACC1 TACSTD2 TAGLN TAP1 TAX1BP1 TBX2 TBX3 TCF4 TCF7L2 TDRP TENM3 TES TFAP2A TGFB2 TGFBI TGM2 THBS1 THBS4 TIMP1 TJP1 TKT TLE1 TM4SF1 TM7SF2 TMEM100 TMEM123 TMEM14A TMEM154 TMEM191B TMEM204 TMEM238 TMEM54 TMEM88 TMOD2 TMPO TMSB10 TMSB15A TMSB4X TNFAIP2 TNFAIP8 TNFRSF12A TNNT1 TNNT3 TNRC6C TNS2 TOP2A TPD52L1 TPM1 TPM2 TPM4 TPST1 TRIB1 TRIM2 TRIM36 TSC22D2 TSC22D3 TSC22D4 TSPAN12 TSTD1 TTC28 TTYH1 TUBA1A TUBA1B TUBA1C TUBB TUBB2B TUBB4B TUBB6 TUFT1 TUSC3 TWIST1 TXNIP TXNRD1 TYMS UACA UBA1 UBC UBE2C UBE2D1 UBE2S UBE2T UBE2V1 UBR5 UBXN1 UCHL3 UCP2 UGDH UPP1 USP11 USP3 USP8 USP9X UTRN VAMP5 VAMP8 VASN VAV3 VCAN VCL VEGFA VEZT VIM VSIR VSNL1 VWA1 WAC WBP11 WDR26 WEE1 WFDC2 WHAMM WNT4 WWC1 WWTR1 YBX3 YDJC YME1L1 YOD1 YWHAG YWHAH ZBTB20 ZDHHC12 ZFHX4 ZFP36 ZFP36L2 ZKSCAN1 ZMAT3 ZNF385D ZNF503 ZNF711 ZSWIM6 ZWINT
